Paper: PMC11493018
Source: Rummagene, which extracts columns of genes from supplementary tables. Genes are given as human symbols even where the study used another organism, and not in the table's order.

Column: jcav15p5942s1.pdf-0-Gene
Genes (45): ADIRF, ANGPTL4, ANXA4, BEX3, BNIP3, C19orf33, C1S, CA12, CAV1, CD24, CLDN4, CLU, COXFA4L2, CRYAB, CXCL14, CYB5A, DEPP1, ERRFI1, FABP7, FXYD2, GPX3, HILPDA, HSPB8, IGFBP3, IGFBP5, IGFBP7, KRT18, KRT19, KRT8, MGST1, NNMT, PDZK1IP1, PGRMC1, PLOD2, RARRES2, RBP5, RHEX, RRAD, S100A1, S100A13, SERPINE1, SLC17A3, TNFRSF12A, UCHL1, UGT2B7

Column: jcav15p5942s1.pdf-1-CP
Genes (44): ABCC3, AK4, AKR1C3, ATP1B1, BHMT, BHMT2, C1R, CALD1, CAV2, CAVIN3, CCDC146, CDH6, CISD1, CYP3A5, DEFB1, EGLN3, ENO2, ERGIC1, FABP6, GADD45A, GNG11, HPN, ITGA3, LOX, LTF, MET, MT3, NDRG1, NOL3, PAX8, PDLIM1, PFKP, PLEKHA5, PPP1R1A, SLC22A5, SPARC, TCEA3, TFPI, TM4SF18, TPM1, VCAM1, VEGFA, WFDC2, YBX3

Column: jcav15p5942s1.pdf-2-S100A16
Genes (44): ABI3BP, ACSM2A, AGRN, ANPEP, AOC1, BACE2, CA9, CDHR5, CES2, CLMB, CNN3, COL6A2, CRACR2B, CRIP2, ENPP3, EPS8L2, GAL3ST1, GGT1, GPX8, GSTA1, HP, HSD3B7, HSF4, IL20RB, ITIH5, MAOA, MAP1B, MGLL, MT1A, MT1G, NRN1, OSMR, P4HA2, PDLIM4, PFN2, PPP1R3C, RND3, RNLS, SERINC2, SLC3A1, SNCG, SPINK13, TMEM45A, WWTR1

Column: jcav15p5942s1.pdf-3-PTPRK
Genes (46): ACSM2B, ANO6, APP, ARHGAP29, ASPH, BCAM, BICDL2, C12orf75, CD151, CDK18, CFB, CMBL, COL18A1, CRYZ, CYSTM1, EGFR, ELF3, ENPEP, GALNT14, GAPDH, GSTA2, HCFC1R1, HMGN3, IGFBP4, ITGB8, KCNJ15, LAMA4, LAMA5, MIF, MVK, NET1, PAM, PERP, PON2, RBPMS, REG1A, REPS2, SAA2, SERPINF2, SERPING1, SPP1, TCEAL9, TCN2, TSPAN12, UBD, USH1C

Column: jcav15p5942s1.pdf-4-OCIAD2
Genes (47): ADM, AIG1, AMACR, BET1, BIRC3, BKGD, CKB, FHL1, FN1, GAMT, GCSH, GRAMD2B, HEBP1, IFITM3, IGFBP6, KHK, LDHA, LTBR, MDK, MRPL17, MT-ND4, MT1X, MYC, NDUFC1, NIT2, NME3, P4HB, PCBD1, PGM1, PHLDA2, RAB13, RTL8A, RTL8C, S100A10, S100A6, SAA1, SEC61G, SELENOM, SMPDL3A, SOD2, SYTL2, TBCA, TIMP1, TMEM176A, TPI1, UBR4, UQCRQ

Column: jcav15p5942s1.pdf-5-PKM
Genes (47): ADI1, ALDH1A1, ALDOA, ANXA2, ARL1, ARPC1A, ATP1A1, CALU, CBR1, CD63, COX7C, DDT, DSTN, ENO1, FAM162A, GLRX, GSTP1, HINT1, HSP90B1, LGALS3BP, METTL26, MGST3, MLEC, MT-CO2, MT-ND2, MT-ND4L, MT1F, MT2A, MZT2A, MZT2B, NME4, P4HA1, PDCD5, PEBP1, PGGHG, PRDX6, PSMB5, RCN1, RPS27L, SHMT2, SLPI, SPINT2, TIPARP, TMEM205, TMEM243, TXN, VDAC1

Column: jcav15p5942s1.pdf-6-KDELR2
Genes (46): BCL2A1, C12orf57, C1QA, CANX, CCL4, CD69, CD7, CD74, CD83, CTSW, DDIT4, DUSP2, DUSP23, FCGR3A, FGL2, GPR183, GPR34, HLA-DPA1, HLA-DPB1, HLA-DRA, HLA-DRB1, HLA-DRB5, HMGB2, HSPA6, LAMTOR5, LAPTM4A, LDHB, LTB, LYZ, MT1E, NME2, NR4A2, PDK4, PGAM1, PLEK, POLR2L, RPLP0, SERPINA1, SKP1, SLC2A3, TAGLN2, TGFBI, TMED2, TMEM176B, VIM, ZNF331

Column: jcav15p5942s1.pdf-7-MS4A6A
Genes (45): A2M, APOC1, APOE, C1QB, C1QC, CCL3, CCL4L2, CCL5, CD163, CD2, CD247, CD3D, CKS2, CRIP1, CST7, CTSB, CYBB, EIF4A3, FCGR2B, GZMA, GZMB, GZMH, IFITM1, IL2RB, KLF2, KLRB1, KLRC1, KLRD1, LILRB4, MAFB, MNDA, MS4A4A, MS4A7, NKG7, OLR1, RGCC, S100A8, SELENOP, SGK1, SLC1A3, STMN1, TREM2, VSIG4, XCL1, ZFAND2A

Column: jcav15p5942s1.pdf-8-IFNG
Genes (47): AOC1, ASS1, BCAS2, C1S, CA12, CALD1, CCN1, CCN2, CD14, CLDN4, CLTRN, CXCL14, FABP6, FABP7, FKBP10, GPX8, GSTA2, HSPB8, IER3, IGSF6, ISG15, KRT86, LOX, LTF, MGST1, MUC3A, NRN1, PDZK1IP1, PLD4, PRF1, RBP5, RBPMS, REG1A, RNF128, S100A16, SLC16A4, SNCG, TFPI, TFPI2, TM4SF1, TM4SF18, TMEM45A, TMEM98, TNF, UGT2B7, USH1C, ZFAND5

Column: jcav15p5942s1.pdf-9-HP
Genes (46): ADIRF, AKR1C3, ANPEP, BCAM, BEX3, BNIP3, C19orf33, CA9, CAV1, CAV2, CD24, CFB, CLU, COL1A2, COXFA4L2, CP, CRYAB, DEFB1, EFNA1, FXYD2, GAPDH, GNG11, GPX3, HINT1, IGFBP5, KRT18, KRT19, KRT8, LDHA, MIF, MT3, NNMT, NPTX2, PCSK1N, PLOD2, RARRES1, RARRES2, RNLS, RPLP0, S100A1, SFRP2, SPARC, TSPAN1, UBD, UCHL1, WFDC2

Column: jcav15p5942s1.pdf-10-PDLIM1
Genes (47): ALDOA, AMACR, ANGPTL4, ANXA4, C12orf75, C1R, CAVIN3, CCDC146, CYB5A, EGLN3, ENO2, FSTL1, GSTA1, HSD3B7, IFITM3, IGFBP3, IGFBP6, IGFBP7, KRT7, MAOA, MMP7, MT-CO2, MT-ND4L, NME2, NOL3, NQO1, OCIAD2, P4HA2, PCBD1, PFKP, PGRMC1, PRDX6, PTGR1, RACK1, RHEX, RNASE4, RPL41, S100A10, S100A6, SAA2, SPP1, TMEM176A, TNFRSF12A, TPI1, UQCRQ, VCAM1, VIM

Column: jcav15p5942s1.pdf-11-COX7C
Genes (46): ADI1, BET1, CD151, CD69, CISD1, CNN3, CRACR2B, CYSTM1, DEPP1, DUSP2, ENO1, FN1, GAMT, GSTP1, HLA-DPA1, HLA-DPB1, HLA-DRA, HSPA6, IGFBP4, IL1R2, LAPTM4A, LYZ, MXRA7, MYL6B, NPM1, P4HB, PFN2, PRDX1, RAB13, RIDA, RPS23, RPS27L, S100A13, SAA1, SEC61G, SERPING1, SLC67A1, SLPI, SPAG4, SPINT2, TAGLN2, TCEAL9, TGFBI, TIMP1, TPM1, VDAC1

Column: jcav15p5942s1.pdf-12-NUPR1
Genes (46): ANXA2, AP1S1, ARPC1A, BAG3, C1QA, C1QB, CALU, CCL4, CD74, CKB, DSTN, GADD45B, GPR34, HCFC1R1, HLA-DRB1, HLA-DRB5, HMGB2, HMGN3, IFT22, LDHB, LGALS3BP, MAFB, MS4A6A, MS4A7, MT1E, MT2A, MZT2A, NDRG1, NDUFC1, NME1, PEBP1, PKM, PLIN2, POLR2L, PON2, RCN1, RRAD, SELENOM, SERINC2, SERPINA1, SMPDL3A, SOD2, TBCA, TMED2, TMEM176B, TMEM9

Column: jcav15p5942s1.pdf-13-CBR1
Genes (46): ALDH1A1, APOE, ATP1B1, C1QC, CCL5, CD63, CTSW, CYB5R3, DDT, DNAJB9, ECHS1, ERRFI1, FHL1, GLRX, GPR183, HEBP1, HMOX1, HSP90B1, IER3, ISG15, KHK, LAMTOR5, LILRB4, METTL26, MGST3, MNDA, MPC2, NDUFAB1, NHP2, NR4A2, PDCD5, PDCD6, PERP, PGAM1, PGK1, PLEK, PLVAP, RAN, RHOB, RHOC, SGK1, SLC2A3, TMEM243, TXNDC17, YBX3, ZNF331

Column: jcav15p5942s1.pdf-14-NUCB2
Genes (41): AP3S1, BCL2A1, BKGD, CCNG1, CD163, CD247, CD7, CRYZ, CST7, CTSB, CXCL10, CYBB, DNAJA4, DUSP23, EIF4A3, FAM162A, FCGR1A, FCGR3A, FGL2, HTATIP2, IFITM1, ITM2C, KDELR2, KLRB1, KLRD1, LTB, MRPS24, MT1X, NKG7, NME4, PAM, PRDX4, RTL8A, SLC1A3, TALDO1, TMED9, TUBA1C, TXN, XCL1, XCL2, ZFAND5
